Gene lists read by software from the paper's tables and supplementary files (Rummagene). Names were converted to human gene symbols, whatever the organism studied; row order is not kept.

Genes (42): ATXN7L3, FHL3, CCDC71, SPNS3, LDB1, DUSP12, C2CD4B, TRIM6, PAQR8, MARK2, FCF1, PRX, SHANK2, MRGBP, RRP36, PYGB, KLHL26, LEMD2, RSPRY1, ZNF621, EID2, SHF, SAP130, PTCHD1, PPRC1, CDC34, SORBS2, CCDC7, AKR1B1, PAPOLG, VWA1, KDM5C, SLC45A4, CTDNEP1, ARRB1, NRBP1, COX18, PPP6R1, JUNB, NRARP, PGAP1, ZNF814
Column: 41392_2023_1511_MOESM2_ESM.xlsx-E6b_Regulatory_unit_top_genes-Unnamed_1442
Caption: to various clusters using well-established sets of marker genes (Fig. 3c and Supplementary Data **1**)  Supplementary Data 1

Genes (43): RIOX2, ZNF540, ZNF417, DHODH, PLAGL2, MVD, ZBTB8A, CAPN8, FOXO4, KIAA1586, NANOG, ARMCX4, ZNF45, E2F5, LNX2, L3MBTL1, RAB33B, SLC25A38, ZNF320, SPMIP8, CDK11B, ASPHD1, NLE1, ZNF785, ZNF763, AAGAB, KDM4A, NIBAN1, ADM2, KDM4C, ZER1, DHCR7, TAF7L, FAM177B, ZNF85, TDRD7, CLK4, MIGA2, ABHD2, RTL5, ZCCHC24, CAPN9, ANKK1
Column: 41392_2023_1511_MOESM2_ESM.xlsx-E6b_Regulatory_unit_top_genes-Unnamed_1443
Caption: to various clusters using well-established sets of marker genes (Fig. 3c and Supplementary Data **1**)  Supplementary Data 1

Genes (39): SPART, IP6K1, TEX46, OMA1, ACE2, NEK1, ZFHX4, CNTD1, ZFP37, SHISA9, FRS3, PPME1, TTC7A, FAM13A, ADRA2A, RTN4R, RILPL1, SLC13A3, ADORA2B, ULK4, ECT2L, SHH, TMPRSS7, NACC2, ATPSCKMT, FAM8A1, VPS50, PGGT1B, SLC38A12, ATN1, USHBP1, F8, ANKRD13C, EGLN3, APOL4, ZFY, MUC15, CPXM1, NHLRC1
Column: 41392_2023_1511_MOESM2_ESM.xlsx-E6b_Regulatory_unit_top_genes-Unnamed_1444
Caption: to various clusters using well-established sets of marker genes (Fig. 3c and Supplementary Data **1**)  Supplementary Data 1

Genes (47): RBM23, TRIM8, RAI1, FGF13, PURB, VPS11, GBF1, FAM234A, UXS1, STYX, CRISPLD2, ILKAP, ADHFE1, PRR12, ZSCAN9, ZSCAN30, FGD3, ADGRG1, ZBTB5, ANO6, CTU2, SHC4, KCNJ6, RIPK4, UBAC2, TBX1, SPRYD7, DAB2IP, UPB1, PIP4K2C, MUL1, WDR5, CDK18, TATDN2, CAPN11, ARVCF, ORC4, HDAC7, DHCR24, UEVLD, TBC1D2B, PCSK7, MTMR10, TEF, FBXL17, PLEKHG3, SGSM2
Column: 41392_2023_1511_MOESM2_ESM.xlsx-E6b_Regulatory_unit_top_genes-Unnamed_1445
Caption: to various clusters using well-established sets of marker genes (Fig. 3c and Supplementary Data **1**)  Supplementary Data 1

Genes (45): POLA2, KRT31, ACSL6, SHLD3, DONSON, MTFR2, EID2B, HLX, BRCA1, GINS1, HNRNPH1, CCNE2, BACC1, E2F2, DGCR6, FANCD2, JPH4, DNAAF5, CKMT2, POLE, LIF, LTB4R, LMNB2, PRPF4, COL4A5, SPC24, GINS3, SLC22A17, PLA1A, ADGRF4, CCNQ, RAD54L, DPY19L1, MYBL2, SPINK6, CHAF1A, AFAP1L2, CHKB, ERCC3, HRH1, CHAC2, FBXO6, ART5, CES3, NOX1
Column: 41392_2023_1511_MOESM2_ESM.xlsx-E6b_Regulatory_unit_top_genes-Unnamed_1446
Caption: to various clusters using well-established sets of marker genes (Fig. 3c and Supplementary Data **1**)  Supplementary Data 1

Genes (37): ZXDC, TDRD9, APMAP, TLR9, ALKBH8, KRABD4, DTNA, AGO1, KREMEN1, SLIT3, IQSEC3, MGME1, VPS16, SAXO5, CD300LB, NLK, SCML1, DCUN1D4, BTNL8, LACC1, GIMAP2, ZBTB24, ARHGAP25, MSANTD3, ZNF71, SYNPO2L, RUBCNL, EML5, INPP5D, CGRRF1, FIRRM, CHDH, CISH, CNNM3, PKDCC, MTR, GP6
Column: 41392_2023_1511_MOESM2_ESM.xlsx-E6b_Regulatory_unit_top_genes-Unnamed_1447
Caption: to various clusters using well-established sets of marker genes (Fig. 3c and Supplementary Data **1**)  Supplementary Data 1

Genes (42): RAD50, ZNF860, AMN1, SPOCK1, PSPH, HFE, MTPAP, PPP2R3B, ZNF408, EXT1, CARF, NEURL2, SLC25A46, TRIM5, SIX5, E2F3, ERMARD, GOLGA8B, SPAG5, CXorf38, DMRTC1, EFCAB6, METAP1D, ERMAP, TBC1D22B, HPGD, BAG2, PTCH2, GNGT2, TEDDM1, RIBC2, PPP1R16B, ARSL, ATPSCKMT, FOXJ2, IRF2BP1, EXO5, TMEM168, ARAP3, HDAC4, CBX8, R3HCC1L
Column: 41392_2023_1511_MOESM2_ESM.xlsx-E6b_Regulatory_unit_top_genes-Unnamed_1448
Caption: to various clusters using well-established sets of marker genes (Fig. 3c and Supplementary Data **1**)  Supplementary Data 1

Genes (37): TRRAP, MED23, PDYN, DDX3Y, KBTBD7, NRXN3, HOXB7, SERPINB13, MINPP1, HIGD1B, ADAM12, CRYBG3, CHST7, LRP8, CDC45, ZNF654, TMEM40, CHST1, SKA1, SEMA3E, TCAIM, GPA33, SERHL2, VCAN, CLCN5, RASSF2, SLC29A2, HOXB6, LAG3, ZNF692, ZNF365, ATP12A, CORO7, VEGFC, NPPC, MS4A2, GEM
Column: 41392_2023_1511_MOESM2_ESM.xlsx-E6b_Regulatory_unit_top_genes-Unnamed_1449
Caption: to various clusters using well-established sets of marker genes (Fig. 3c and Supplementary Data **1**)  Supplementary Data 1

Genes (48): GZMH, STAT1, EDNRB, HLA-A, SP110, HLA-B, ZNF549, SP100, TRAPPC14, C17orf67, KIF26A, SESN3, MINDY4, HLA-E, FFAR2, DDX59, RTP4, CRYBB2, HOXB3, FLRT2, SPARCL1, HOXA4, TACR1, XAF1, HDAC4, ITGA6, PRKCQ, LAP3, TIMP1, MX1, MMRN1, OPTN, SH3BP5, GBP2, RFTN2, BTN3A2, ZNRF3, DGKE, PDK2, IFI16, SCARF1, APOL3, TLL1, TNFSF10, PARP14, MASTL, WWC2, MEF2C
Column: 41392_2023_1511_MOESM2_ESM.xlsx-E6b_Regulatory_unit_top_genes-Unnamed_1450
Caption: to various clusters using well-established sets of marker genes (Fig. 3c and Supplementary Data **1**)  Supplementary Data 1

Genes (35): TIMELESS, HAPLN3, TM6SF1, RGS1, ZNF808, GINS3, ZFP62, DIAPH3, RANBP17, PPIL1, OSGIN1, ZNF532, SLC25A43, TRERF1, TTI1, IFFO2, ENOX2, GIT2, POLA1, VAMP1, ARHGEF7, RILPL1, KREMEN1, SLC12A8, STX19, USP31, TBC1D10B, TP53, PHACTR3, CDC45, FAM185A, L3HYPDH, MELTF, TSHZ1, TONSL
Column: 41392_2023_1511_MOESM2_ESM.xlsx-E6b_Regulatory_unit_top_genes-Unnamed_1451
Caption: to various clusters using well-established sets of marker genes (Fig. 3c and Supplementary Data **1**)  Supplementary Data 1

Genes (41): POU6F1, SULT1E1, CHMP6, RNF139, ZNF581, LPAR5, GPBAR1, KCNA1, ANK1, CEBPA, NCALD, KCNMB1, OGDH, TAF4, CTU2, CYP2C18, CPED1, C1orf35, COX10, PUS7L, FRA10AC1, PPP1R13L, ALDH1B1, PUS3, WWC3, INTS9, TET3, GATD1, VNN1, ZNF331, SPTLC3, CCER2, MCM8, RYR1, UCK1, DBF4B, DOCK8, TUBA1C, LRPPRC, SRPX2, CNGA1
Column: 41392_2023_1511_MOESM2_ESM.xlsx-E6b_Regulatory_unit_top_genes-Unnamed_1452
Caption: to various clusters using well-established sets of marker genes (Fig. 3c and Supplementary Data **1**)  Supplementary Data 1

Genes (46): IRAK3, CRX, PNPT1, ZNF776, IL17C, ZNFX1, RNF213, ANTXR1, EPSTI1, PRKD2, DDX60, GTF2E1, AAK1, SAMD4A, EPB41L5, CTSO, DTX3L, SCYL2, GBP3, MUC2, ZSWIM1, USPL1, GINS3, NUB1, APOL2, GJB7, SLFN5, CYLD, VCPKMT, OAS2, APOL1, ARHGEF28, CMPK2, PLAU, TPK1, RMND5A, APOL6, TRANK1, GDAP2, LZTR1, ZNF641, CDCP1, SYT12, IL15, RNF19B, ERAP2
Column: 41392_2023_1511_MOESM2_ESM.xlsx-E6b_Regulatory_unit_top_genes-Unnamed_1453
Caption: to various clusters using well-established sets of marker genes (Fig. 3c and Supplementary Data **1**)  Supplementary Data 1

Genes (35): SLIT2, MESP2, PLA2G2C, ACKR2, USP27X, FAM161A, EFNB3, DDX51, FGF14, CHRNG, FASTKD3, BRF1, POU5F1, CRYZ, TNFRSF17, MROH9, MZB1, ADAMTSL3, DHTKD1, ADCY4, SQLE, SLC41A1, PDE1A, HPR, MAB21L4, ZNF713, ZNF764, ERCC3, CDK5RAP2, ST3GAL5, LCMT2, PTPN21, NTSR1, TMEM102, HPS6
Column: 41392_2023_1511_MOESM2_ESM.xlsx-E6b_Regulatory_unit_top_genes-Unnamed_1454
Caption: to various clusters using well-established sets of marker genes (Fig. 3c and Supplementary Data **1**)  Supplementary Data 1

Genes (33): PPFIBP1, TSG101, MADCAM1, TMOD1, SLC60A2, ACTR10, AQP7, ATAT1, UBD, NIPSNAP1, BOD1, ISG20, ZCCHC14, SYNJ1, RNF20, FKBP3, CXCL2, ZNF366, CYB5R4, ZSCAN21, ACD, CENPP, MINAR1, GGT7, C3orf52, ANKK1, ENGASE, CRISPLD2, EXOC2, DHX58, H3-4, U2AF2, TMEM135
Column: 41392_2023_1511_MOESM2_ESM.xlsx-E6b_Regulatory_unit_top_genes-Unnamed_1455
Caption: to various clusters using well-established sets of marker genes (Fig. 3c and Supplementary Data **1**)  Supplementary Data 1

Genes (43): RAB2B, MGAT3, IL15RA, HECW2, ZKSCAN8, ZNF579, HSH2D, HIVEP2, HPR, RAD51B, TMEM238, DUSP12, PLEKHD1, CARF, PRRX2, SNX21, UBE2L6, ZNF524, LMNTD2, FLRT2, BICRA, ZNF565, MYOM1, PIGH, FGD3, HDAC11, OSTM1, ERN1, PPIL1, LRRC8E, ANAPC1, ZNF417, FAAP20, MSANTD4, MED22, TARBP2, CTDNEP1, PCGF5, RBCK1, TBX1, RWDD2B, DND1, ZNF697
Column: 41392_2023_1511_MOESM2_ESM.xlsx-E6b_Regulatory_unit_top_genes-Unnamed_1456
Caption: to various clusters using well-established sets of marker genes (Fig. 3c and Supplementary Data **1**)  Supplementary Data 1

Genes (38): CCDC102A, SLC35E2B, FCRLA, SLC22A15, TUB, HOXB7, MROH9, PRR5, ANKRD18B, ITM2C, CD79B, RERG, FBXL4, SDR42E1, AJUBA, BANP, CLDN11, MS4A1, WDR72, RLIG1, ZNF23, EVPLL, LARGE1, GPS2, ATP6V1G3, SASH3, MAP4K5, NPAS1, PHLPP2, ZC3HC1, FAM241B, ZNF35, PAQR3, C6orf141, TET2, FOXF1, B3GAT2, PARD6A
Column: 41392_2023_1511_MOESM2_ESM.xlsx-E6b_Regulatory_unit_top_genes-Unnamed_1457
Caption: to various clusters using well-established sets of marker genes (Fig. 3c and Supplementary Data **1**)  Supplementary Data 1

Genes (46): FLT4, PDE7B, URB2, CHRNA7, PF4V1, CHAF1B, GOLGA6L9, FYB2, MRM3, SGSH, SLC25A15, ZNF571, MID1, NOL3, FMN2, GSTM4, CDC6, TMEM186, FJX1, BIVM, FAHD1, CNTROB, GABRB3, SOX13, TMEM185B, VTCN1, MTX2, FAM13C, SLC41A3, COG8, MRRF, FAM227B, MCAM, ARID4A, NTS, DCLRE1A, CDC42EP2, NMRAL1, SRR, CLCA2, NTRK1, MICU3, CCDC159, COL4A6, CKMT1B, SLC25A43
Column: 41392_2023_1511_MOESM2_ESM.xlsx-E6b_Regulatory_unit_top_genes-Unnamed_1458
Caption: to various clusters using well-established sets of marker genes (Fig. 3c and Supplementary Data **1**)  Supplementary Data 1

Genes (34): ZNF780A, BTG4, ZNF507, RUMY4, OCRL, PCDHGA10, NFXL1, PGGT1B, SPIN3, PI3, KLF3, SUFU, C10orf90, DIPK1B, TIGD3, C8orf48, SYT13, FAT4, HAUS5, SEMA6D, WDR75, CYP2A6, RPRM, CDKN2A, UBE3D, LCAT, RANBP17, DYNC1I1, DNAJB7, CCNT2, ZSCAN16, TSLIG3A, VPS50, LYSMD1
Column: 41392_2023_1511_MOESM2_ESM.xlsx-E6b_Regulatory_unit_top_genes-Unnamed_1459
Caption: to various clusters using well-established sets of marker genes (Fig. 3c and Supplementary Data **1**)  Supplementary Data 1

Genes (32): SRXN1, LRPPRC, CRAT, ZNF16, CDK5, TSTD2, DOLK, C2orf92, CCDC32, CELF5, ZNF124, ERF, SEC61A2, KLHDC4, LHCGR, LRRC8E, MGRN1, PSAT1, ZNF75A, CDC42EP2, NME3, GPHRA, CTSV, DTNBP1, INTS4, ENDOU, NOC3L, ANKRD40, EIF3C, NLRP2, RNF207, FAM111B
Column: 41392_2023_1511_MOESM2_ESM.xlsx-E6b_Regulatory_unit_top_genes-Unnamed_1460
Caption: to various clusters using well-established sets of marker genes (Fig. 3c and Supplementary Data **1**)  Supplementary Data 1

Genes (33): DPY19L3, IRAK4, POSTN, CENPL, LRP4, TMCC2, GKAP1, HCAR1, COL3A1, SRPX2, FAM9A, KIFC2, RAB3B, H2AC21, AMMECR1, SMARCD1, TMEM192, LAMP5, PDIK1L, TAGAP, DENND3, CTNS, MCF2L, NEUROD2, GTSF1, COL1A1, ZFR2, SPARC, H4C4, SHPK, BTBD10, SLC1A7, GPRASP3
Column: 41392_2023_1511_MOESM2_ESM.xlsx-E6b_Regulatory_unit_top_genes-Unnamed_1461
Caption: to various clusters using well-established sets of marker genes (Fig. 3c and Supplementary Data **1**)  Supplementary Data 1

Genes (42): KISS1, FBLN1, HOXA9, PGAM2, WASF3, NSUN6, PPFIA3, CPLX1, PNPLA4, RCAN2, TET1, PLA2G6, SCN3A, IL34, PPP1R14A, DES, LRRC57, SRPX, CD244, FRMD6, CCK, PEBP4, ZNF155, NPAS3, NOM1, HSPB3, CRIP2, MFGE8, DCAKD, TMC2, SH3BGR, HABP4, PIGK, GPER1, SLC35E4, ANGPT2, GHDC, COQ2, ZRANB3, PAICS, PDCD2L, AXDND1
Column: 41392_2023_1511_MOESM2_ESM.xlsx-E6b_Regulatory_unit_top_genes-Unnamed_1462
Caption: to various clusters using well-established sets of marker genes (Fig. 3c and Supplementary Data **1**)  Supplementary Data 1

Genes (44): STARD4, SDC2, TNFSF13B, ASAP1, FA2H, PHKA2, FAM110C, GADD45B, ADAMTS2, ARHGAP4, STX4, SPP1, MFSD12, RGCC, TOMM40L, SLC39A12, MVD, TNFSF18, SAMSN1, CRISPLD2, TVP23A, RAB33B, CD80, CYP24A1, TRAPPC14, RAMP1, CD40, TRAF1, ETNK2, CST7, SERPINE2, TNFRSF4, RHOF, IDI1, BID, LYSMD2, CCL22, STK4, HVCN1, HMGCR, NR4A3, CD5, ACOT9, ADGRG7
Column: 41392_2023_1511_MOESM2_ESM.xlsx-E6b_Regulatory_unit_top_genes-Unnamed_1463
Caption: to various clusters using well-established sets of marker genes (Fig. 3c and Supplementary Data **1**)  Supplementary Data 1

Genes (37): MINDY4, TSPYL2, DYRK1B, CHST4, BATF2, C10orf88, CLEC11A, SETD3, SLC49A4, MEFV, RUBCNL, SLC25A38, SLC44A5, SERHL2, WDR97, HIRIP3, EID2, SFXN4, SKIC2, RAB6B, BPIFB2, EXTL2, OSGIN2, HSDL1, CRAT, TFF1, TTF1, ZBTB2, STXBP5, BAK1, NEXMIF, ILKAP, ICE2, CEP76, ARMH3, HMGCR, CHRM3
Column: 41392_2023_1511_MOESM2_ESM.xlsx-E6b_Regulatory_unit_top_genes-Unnamed_1464
Caption: to various clusters using well-established sets of marker genes (Fig. 3c and Supplementary Data **1**)  Supplementary Data 1

Genes (37): ZNF205, SULT1E1, MTMR12, TOP6BL, ZFY, AQP7, C19orf12, HOXB6, ENTPD5, CA8, IGLL5, MEI1, CDKN2A, NPTX1, TAF6L, SLC22A17, PRR5, CSRP2, SLC12A9, DARS2, DERL3, GLMP, PPP5C, LANCL1, AKR1C3, WDR46, ZNF433, ASGR2, TMEM222, PKD2L1, MTMR10, FAAP24, KLF16, VTN, LFNG, PCDH19, GSDMD
Column: 41392_2023_1511_MOESM2_ESM.xlsx-E6b_Regulatory_unit_top_genes-Unnamed_1465
Caption: to various clusters using well-established sets of marker genes (Fig. 3c and Supplementary Data **1**)  Supplementary Data 1

Genes (42): CD33, XCL1, KDM5D, TRIT1, AKAP12, TNFRSF1B, IRX5, CD5, NUDT10, AREG, ARID3A, IFI30, CREM, CFAP47, NFKBIA, HOXB3, ZMYM4, FPR1, RAB8B, MCOLN2, ADAM12, ANTXR2, SERPINI2, PDCD1, TNFSF4, CCR7, TIAM1, OSM, BIRC3, NR4A3, CPED1, TSPAN32, RFTN1, CST7, CD3D, MT1G, MT1H, FMN1, GPR183, METAP1D, PACSIN2, ADAM19
Column: 41392_2023_1511_MOESM2_ESM.xlsx-E6b_Regulatory_unit_top_genes-Unnamed_1466
Caption: to various clusters using well-established sets of marker genes (Fig. 3c and Supplementary Data **1**)  Supplementary Data 1

Genes (42): ADGRB2, CEP41, LPAR2, FOXN4, CDC20, PHLDB1, GBE1, RNASEH2A, IPO4, CDK2AP2, OVOL2, WDR44, CEP164, CCDC34, TRIM6, YPEL1, NDUFAF3, POGLUT3, HELQ, ZNF544, EEPD1, CDCA7L, KIF20A, RASSF2, TPGS2, MED25, MT2A, ZBED8, GIN1, LY6G6C, ZNF232, MGA, KRI1, NUDT6, HYLS1, ZNF329, PARP2, FAHD1, BAMBI, PRDM11, MBD4, CIAO1
Column: 41392_2023_1511_MOESM2_ESM.xlsx-E6b_Regulatory_unit_top_genes-Unnamed_1467
Caption: to various clusters using well-established sets of marker genes (Fig. 3c and Supplementary Data **1**)  Supplementary Data 1

Genes (35): NCKIPSD, MTERF4, PRTFDC1, NGEF, TESK1, MST1, RNF26, CCNB2, MYBPC3, L3MBTL1, CRISP3, PTP4A3, TGM1, ZSWIM9, TICRR, SIAE, GZMB, SULF2, SPRY2, MAB21L2, MISO1, KLHL13, ZSCAN16, RIMKLA, TAF3, KIF20A, STEEP1, TUBG2, SLC66A1, SCT, SCML1, ZNF165, FAM50B, PPP1R16B, LMO3
Column: 41392_2023_1511_MOESM2_ESM.xlsx-E6b_Regulatory_unit_top_genes-Unnamed_1468
Caption: to various clusters using well-established sets of marker genes (Fig. 3c and Supplementary Data **1**)  Supplementary Data 1

Genes (41): RCBTB2, FOXC1, ZNF195, CAMKK1, SENP8, ZNF174, ARHGAP20, ATP6V0A2, TRMT2B, AFG1L, UBE2O, ABHD6, SCAMP5, ZNF480, MGAT2, TASP1, PPARD, PROC, AGAP4, CAND2, UBE3B, OGG1, ZNF24, C1orf167, LRRC37A2, POLR3B, ZNF431, SLC25A43, DAPK3, PAAF1, ZNF628, PRRX2, WASHC3, CCDC69, ZNF383, NRBP2, MATR3, ENTPD3, SLC28A3, NEK8, SOBP
Column: 41392_2023_1511_MOESM2_ESM.xlsx-E6b_Regulatory_unit_top_genes-Unnamed_1469
Caption: to various clusters using well-established sets of marker genes (Fig. 3c and Supplementary Data **1**)  Supplementary Data 1

Genes (32): SIAH3, RARRES1, ZDHHC19, ZNF365, PDGFRA, FAM221B, COL14A1, PTPRD, ERFE, TENM2, TRAPPC5, RNF175, GNLY, TNXB, HAUS4, ZNF492, FLRT3, MFAP2, PDZRN3, CNRIP1, POGLUT2, CKMT2, ZNF843, NBPF11, RPS17, ARL10, KLRC1, CCL2, HECW1, TMEM177, ADAMTSL5, MICA
Column: 41392_2023_1511_MOESM2_ESM.xlsx-E6b_Regulatory_unit_top_genes-Unnamed_1470
Caption: to various clusters using well-established sets of marker genes (Fig. 3c and Supplementary Data **1**)  Supplementary Data 1

Genes (40): CNMD, PPP2R5B, UNC5D, LRRC32, SERPINF2, RGMA, ZIK1, DSCAML1, RASAL2, HPDL, BLNK, LMOD3, ZNF551, ZNF433, SLC7A6OS, RNLS, PDPN, ZNF383, ZRANB3, NDE1, STC1, APLF, PSD4, FUT8, MTX3, KIT, RCC1L, PROC, RERGL, MT3, KCNMB1, ZNF79, KLB, RHBDD1, SNX21, STOX2, BCS1L, DDIT4L, GLI1, PXYLP1
Column: 41392_2023_1511_MOESM2_ESM.xlsx-E6b_Regulatory_unit_top_genes-Unnamed_1471
Caption: to various clusters using well-established sets of marker genes (Fig. 3c and Supplementary Data **1**)  Supplementary Data 1

Genes (45): CDC14B, TRIM6, RIC8B, LGR4, PARP3, IPMK, ZNF547, YY2, TFCP2L1, TSPAN17, RHOU, NFIX, SHROOM1, PSCA, DNAJC12, MED26, FAM20A, ZNF607, KHDC1, DAPK2, BICRA, RORA, IQGAP2, SHISA9, ZNF28, ZNF574, SLC2A11, PBX3, SRBD1, HDGFL2, SLC36A1, NANOG, RNF216, ADGRA2, P3H2, ETV3, TRIM62, IL12RB1, SORBS2, GOLGA8B, EVA1C, TRNAU1AP, NKIRAS1, ERBB2, NR3C2
Column: 41392_2023_1511_MOESM2_ESM.xlsx-E6b_Regulatory_unit_top_genes-Unnamed_1472
Caption: to various clusters using well-established sets of marker genes (Fig. 3c and Supplementary Data **1**)  Supplementary Data 1

Genes (46): PRDM8, CSE1L, CHMP4B, UBE2D2, CCDC124, TMCO4, MISO1, UCK1, G6PC3, SLC25A1, B4GALT7, RALY, PKM, ARF1, GZF1, TSR2, LY6E, GTPBP6, RPS6KA4, RING1, CFL1, ZNF771, CLU, POLDIP2, HDHD5, RAB5C, CCM2, TMEM63C, NFKBIB, ZDHHC12, ENOPH1, GPAA1, PRR27, AP2M1, RIC8A, IFRD2, NABP2, RNF187, WSCD1, URM1, VPS4A, RTF2, PEMT, PPP1R1A, OSGIN1, PYGB
Column: 41392_2023_1511_MOESM2_ESM.xlsx-E6b_Regulatory_unit_top_genes-Unnamed_1473
Caption: to various clusters using well-established sets of marker genes (Fig. 3c and Supplementary Data **1**)  Supplementary Data 1

Genes (45): PREPL, SENP7, ZBTB25, GRAMD2B, PTPRJ, PNMA1, BRPF3, ZNF592, EMP1, NBPF3, CNTNAP3, TUBGCP6, CALCRL, USP9Y, COL1A1, DGKB, NUP62, TNPO1, ZSWIM9, TSLIG3B, MFSD8, PCF11, HBG1, SNIP1, TNFRSF11B, COL6A1, KTI12, QSER1, RANBP3, SRRD, ZNF562, SUGP2, ZNF736, MST1, TMCC3, PLCG2, TFPI2, SAMD5, ANTXR1, TTC23, CENPU, ASCL3, ZNF644, TRNT1, DNAJC21
Column: 41392_2023_1511_MOESM2_ESM.xlsx-E6b_Regulatory_unit_top_genes-Unnamed_1474
Caption: to various clusters using well-established sets of marker genes (Fig. 3c and Supplementary Data **1**)  Supplementary Data 1

Genes (39): CPNE8, DHRSX, PRLR, MEIS3, SLC25A44, ASAP3, AREL1, FGF18, HPS5, RADX, HS3ST1, HSD17B7, TUBD1, ADGRF4, MEGF6, NCOA5, CDK14, RPRD1A, FHIP1A, TRAF6, NFYA, PRICKLE3, ARHGEF3, MYPOP, UCKL1, MAP3K21, APBB2, CXorf38, ZNF786, ARHGAP24, PAX6, RUFY4, MBLAC1, ITFG2, STXBP4, CDKAL1, SERGEF, RTN1, LIN9
Column: 41392_2023_1511_MOESM2_ESM.xlsx-E6b_Regulatory_unit_top_genes-Unnamed_1475
Caption: to various clusters using well-established sets of marker genes (Fig. 3c and Supplementary Data **1**)  Supplementary Data 1

Genes (39): HMBOX1, LTA4H, TIGD4, CRX, DGKB, ACOX2, CHI3L2, VSIG4, HSPA5, CCL23, MAGEE1, MBD3, GOLIM4, SLC22A15, C11orf52, CLIP2, TWSG1, TRAF1, CHST3, FAXC, LTF, RAB12, ANXA5, SLC37A2, AP3M2, RNF125, ZW10, EPHA7, PEX11A, GZF1, SOX4, AQP6, CCDC117, EVA1A, ATP13A4, ZNF141, PDE4B, ARAP3, PAK3
Column: 41392_2023_1511_MOESM2_ESM.xlsx-E6b_Regulatory_unit_top_genes-Unnamed_1476
Caption: to various clusters using well-established sets of marker genes (Fig. 3c and Supplementary Data **1**)  Supplementary Data 1

Genes (43): PPP4R4, COL8A1, TMPRSS11E, SETD4, SCRN3, ZNF646, C2CD2L, BRD3OS, CGRRF1, WFS1, WNT10A, PIEZO2, ST8SIA2, C14orf132, MMAA, KCNJ1, PPIP5K1, MOCOS, ZNF182, STARD9, RIIAD1, ABHD6, ANKMY1, IMPACT, ZNF473, BCS1L, CTF1, SUPT3H, GTF3C4, IFT52, ADAMTS8, CLASP1, TAC3, CNIH3, HDAC9, LIPT2, TRIM74, CPPED1, PTAFR, CDON, PDK2, ZDHHC2, ZNF740
Column: 41392_2023_1511_MOESM2_ESM.xlsx-E6b_Regulatory_unit_top_genes-Unnamed_1477
Caption: to various clusters using well-established sets of marker genes (Fig. 3c and Supplementary Data **1**)  Supplementary Data 1

Genes (39): HCAR3, GRSF1, FOXI2, LHX6, SENP8, HLF, RORB, FKBP10, KIAA1586, SNRPA, COL4A2, ATPAF1, FAM241A, FKBP1C, ZNF684, SHROOM4, COL15A1, GPR82, ERF, PEG3, MFAP2, GID8, NEMP2, SOX17, S1PR1, COL4A1, PTCD1, FAM184B, ZNF420, POLE2, ZMAT5, SLC12A1, LRRC2, SALL1, TMEM71, ZCWPW2, ISLR, LIMS2, PHF6
Column: 41392_2023_1511_MOESM2_ESM.xlsx-E6b_Regulatory_unit_top_genes-Unnamed_1478
Caption: to various clusters using well-established sets of marker genes (Fig. 3c and Supplementary Data **1**)  Supplementary Data 1

Genes (43): FRAS1, ZNF169, ADGRG2, GOLGB1, ASTE1, TIPE1, CENPL, ZC3H6, LIPT2, ANKRD26, FLCN, ARB2A, NEXMIF, NMT2, CYB5D2, C2orf68, C1RL, AAGAB, POLR1E, SIGIRR, UPF3A, LYRM9, AKAP9, MLXIP, AHI1, BRMS1L, CRISPLD1, EXOSC2, CEP104, OFD1, PTBP2, NEURL4, IVD, EP400, AGRP, HCFC1, CBX7, NRG4, ZNF844, CLTCL1, KRT2, CUEDC1, TTLL7
Column: 41392_2023_1511_MOESM2_ESM.xlsx-E6b_Regulatory_unit_top_genes-Unnamed_1479
Caption: to various clusters using well-established sets of marker genes (Fig. 3c and Supplementary Data **1**)  Supplementary Data 1

Genes (41): EIF3C, RBM12B, MOB3C, ACOX3, TAP1, IL12A, DNAJC18, ZMYM6, NPPC, HECTD2, PTDSS2, ZNF646, ADGRL2, RGPD8, EXO1, CRIP3, SLC10A7, RBPMS2, TLCD5, KCTD13, GBP4, KCNS3, MDC1, RNF180, SH2B3, NOM1, ANKS1A, SNX13, TMEM39B, MARK4, HSPBAP1, CARD11, GAL3ST4, PEAK1, P2RX6, ATP2C1, NEMP1, CIITA, DMTF1, PAXBP1, IGIP
Column: 41392_2023_1511_MOESM2_ESM.xlsx-E6b_Regulatory_unit_top_genes-Unnamed_1480
Caption: to various clusters using well-established sets of marker genes (Fig. 3c and Supplementary Data **1**)  Supplementary Data 1

Genes (41): BLZF1, NADK2, CORO2B, EXOC3L1, ZMYND12, SLF1, FDXACB1, GBGT1, C17orf100, IFIT2, ABHD8, TADA1, PHYH, ZNF700, NT5C3A, ZNF488, CEP250, IFIT1, MIOS, ISG15, GLT1D1, NLGN4Y, CYP4V2, HESX1, IFIT3, ARSA, DTNA, RSAD2, C10orf67, KLHL5, MX2, KLHDC7B, PRB4, CMPK2, NUP210, APLNR, TMCC2, FRAT1, ANKRD23, TTL, NLK
Column: 41392_2023_1511_MOESM2_ESM.xlsx-E6b_Regulatory_unit_top_genes-Unnamed_1481
Caption: to various clusters using well-established sets of marker genes (Fig. 3c and Supplementary Data **1**)  Supplementary Data 1

Genes (43): TOE1, SIRPG, THOC5, P2RY11, ARHGEF40, DISC1, NOL9, SLC5A6, HRH4, NFASC, PRUNE2, IPO4, TRIM55, PVALB, MYLIP, SLC6A15, KEAP1, GLB1L2, CHN2, GAL3ST4, TAF4, CORO6, GNMT, NEURL1B, LTB4R, RTTN, OSGEPL1, TATDN2, CAP2, ARK2C, CEP55, CCDC18, SHMT2, GUCY2D, TRMT6, TMEM97, FAAP24, AASDHPPT, AADAC, INCENP, KIF11, SARS2, METTL3
Column: 41392_2023_1511_MOESM2_ESM.xlsx-E6b_Regulatory_unit_top_genes-Unnamed_1482
Caption: to various clusters using well-established sets of marker genes (Fig. 3c and Supplementary Data **1**)  Supplementary Data 1

Genes (43): F8, EHF, ZNF718, NRG4, METTL2B, N4BP2, N4BP2L2, ZNF429, PTPRZ1, ADGRF5, ERCC6L2, CLUL1, CAMK4, CLDN23, ZNF90, BLOC1S3, ZNF708, SMIM9, H1-4, CAVIN2, PIGB, SLC45A3, ZNF567, RSRP1, DLK2, ING4, ADH1A, KANK3, ETNK1, SLC19A1, GRAP2, MFAP2, RIMS1, RNPC3, DDX39B, ZNF77, NDN, PF4V1, CDH7, RALA, CAVIN4, UGT1A8, ZNF92
Column: 41392_2023_1511_MOESM2_ESM.xlsx-E6b_Regulatory_unit_top_genes-Unnamed_1483
Caption: to various clusters using well-established sets of marker genes (Fig. 3c and Supplementary Data **1**)  Supplementary Data 1

Genes (30): PRR5, TGFBRAP1, DOT1L, ATF1, HNF4G, BRAP, VWA8, SLC4A3, HPS6, RFX1, ZNF773, OCRL, RPS6KB1, ZNF707, PRDM10, CCL23, NXNL2, SNAPC2, MSMP, RB1, LPIN2, CARD11, MGRN1, TMEM177, XRN1, ACOX2, GRIN2D, ITIH5, RAD51B, GPHN
Column: 41392_2023_1511_MOESM2_ESM.xlsx-E6b_Regulatory_unit_top_genes-Unnamed_1484
Caption: to various clusters using well-established sets of marker genes (Fig. 3c and Supplementary Data **1**)  Supplementary Data 1

Genes (32): MPPED2, EZH1, GDI1, LYAR, CCDC3, CD27, NME9, C16orf54, VWDE, ZXDA, PGRMC1, ACTN2, TERF2, HRH1, METTL27, DNER, WASHC5, ARHGEF35, USHBP1, TLR10, QTGAL, ZNF486, NCAPG, ZNF607, CHRM3, RBMS3, INPP5E, FBXW8, JHY, TOE1, MFAP4, CYP7B1
Column: 41392_2023_1511_MOESM2_ESM.xlsx-E6b_Regulatory_unit_top_genes-Unnamed_1485
Caption: to various clusters using well-established sets of marker genes (Fig. 3c and Supplementary Data **1**)  Supplementary Data 1

Genes (47): PERP, GJB5, HSPB1, NECTIN1, AKR1B1, ZNF565, AQP3, ARHGEF40, FGFR3, LEMD1, WDR27, CLU, PLEKHH3, ZC3HC1, SLC22A17, SLAIN1, CELSR2, AASDHPPT, CHSY1, MATN4, FBF1, FAT2, JUP, GTF2F1, PPP1R13L, EGFR, LTB4R, DLG5, RECQL4, MIA, SLC25A42, CKMT1A, SH3RF2, RWDD2B, ATAD1, SKP2, ZNF551, LDHD, LY6G6C, PCP4L1, INCENP, CBLC, TNFRSF10A, IFFO2, RRAGB, GIT1, CLMB
Column: 41392_2023_1511_MOESM2_ESM.xlsx-E6b_Regulatory_unit_top_genes-Unnamed_1486
Caption: to various clusters using well-established sets of marker genes (Fig. 3c and Supplementary Data **1**)  Supplementary Data 1

Genes (47): TGFBR2, IGFBP7, VWF, MEOX1, COL4A2, GIMAP8, OSBPL5, CENPA, HSPG2, RAB23, ACKR1, HOXB4, NOSTRIN, PRKG1, ANGPT2, RPP40, LAMC1, ROBO4, PRCP, LIFR, SELP, KRT2, GIMAP7, PLAC9, ITGA7, TM4SF18, TAOK2, EVL, MAPK8IP1, PRH2, SEMA6A, TEK, FZD4, TGFBR3, SEC14L1, ARHGAP29, AIP, COL15A1, FGD1, TAFA2, KCNJ16, MORN4, AQP1, RAMP3, ZNF19, TSPAN7, ZNF521
Column: 41392_2023_1511_MOESM2_ESM.xlsx-E6b_Regulatory_unit_top_genes-Unnamed_1487
Caption: to various clusters using well-established sets of marker genes (Fig. 3c and Supplementary Data **1**)  Supplementary Data 1

Genes (48): SERPINB5, KPNA2, RIN1, IER5, CLDN4, S100A2, ETV4, XRCC4, SPHK1, SCLT1, GLS, THNSL1, ZNF670, SULT1E1, GAPDH, SPRR1B, NTF4, CIDEB, KRT23, IKBKG, LAMB3, PDE4C, LYPLAL1, PLAT, ALDH3A1, RNLS, PRMT6, GLI3, SFN, MICALL1, CDH3, DDX19B, TLL1, PTPN13, IL18, FAM20C, NXPE2, CKMT1A, SLC6A15, MYEOV, BAG3, MMEL1, PEDS1, TGFB2, CSRP2, GLYATL2, POSTN, FDCSP
Column: 41392_2023_1511_MOESM2_ESM.xlsx-E6b_Regulatory_unit_top_genes-Unnamed_1488
Caption: to various clusters using well-established sets of marker genes (Fig. 3c and Supplementary Data **1**)  Supplementary Data 1

Genes (38): ZKSCAN5, CALCB, SAA1, CDKN2A, ACVR1B, PNO1, ATP5MGL, INTS3, TNNI3, SEPSECS, ZNF614, SAA4, NTAQ1, ARHGAP8, ABHD12B, RTL8B, GALNT13, PCID2, PRDM12, GMPPA, TTLL9, RASGRP3, NACA2, ADAMTS14, DAPL1, ZNF579, SAA2, ADRA2A, ZC3HC1, ANKRD36, ABCD2, TSEN2, TFAP4, TNFRSF17, PRB1, IFT70A, CNTNAP3, CAPNS2
Column: 41392_2023_1511_MOESM2_ESM.xlsx-E6b_Regulatory_unit_top_genes-Unnamed_1489
Caption: to various clusters using well-established sets of marker genes (Fig. 3c and Supplementary Data **1**)  Supplementary Data 1

Genes (39): KATNIP, ZSCAN22, CDC25B, PKMYT1, ANKRD27, ADH4, ZNF280C, UTP23, RGS9, ZHX3, NFS1, CRISPLD2, MND1, TRPV6, CNDP1, DLC1, SYTL5, TFF2, TARS3, TSHZ3, GJA3, THBS1, PARD6G, EMC1, C5orf22, WDSUB1, AXIN2, PHLPP1, ZC3HAV1, CTSO, DHX58, CHADL, SLC12A6, WNT5A, HADH, TM4SF18, ZNF275, FOSL1, INPP5A
Column: 41392_2023_1511_MOESM2_ESM.xlsx-E6b_Regulatory_unit_top_genes-Unnamed_1490
Caption: to various clusters using well-established sets of marker genes (Fig. 3c and Supplementary Data **1**)  Supplementary Data 1

Genes (40): RMND5A, CCDC142, NBPF3, RAET1E, CARF, HDIP1, SEPSECS, KIF20A, EVPLL, PKD2L2, SDC3, IBA57, MAGI1, TNFSF15, E2F6, KCNJ12, ARHGEF40, CASP10, REEP1, NEK5, CNNM2, ABI3BP, S100PBP, COL6A3, NINJ2, NPHP3, SIX5, SLC60A2, SP4, BIRC7, SFT2D3, JRKL, SLC46A3, PCNX1, IL17RB, NLRP1, ADGRE1, LCOR, BTN3A3, EMILIN1
Column: 41392_2023_1511_MOESM2_ESM.xlsx-E6b_Regulatory_unit_top_genes-Unnamed_1491
Caption: to various clusters using well-established sets of marker genes (Fig. 3c and Supplementary Data **1**)  Supplementary Data 1

Genes (39): PRDM4, GPR37L1, OVOL1, NBEAL2, STK38L, GPR143, FOSB, MMP15, CHST6, DCUN1D5, EPOP, FBXW7, EHD2, CACTIN, CALML3, CASTOR1, REM2, LGALS2, SLC6A20, APOBEC3F, CHUK, ERG, ASAH2B, FOXA2, MED9, PODNL1, CDR2L, LY6K, LYRM1, SGSM1, VPS52, LRG1, KCNJ3, TPK1, ZNF782, FOXRED1, TENT5B, GPATCH3, ZNF251
Column: 41392_2023_1511_MOESM2_ESM.xlsx-E6b_Regulatory_unit_top_genes-Unnamed_1492
Caption: to various clusters using well-established sets of marker genes (Fig. 3c and Supplementary Data **1**)  Supplementary Data 1

Genes (36): EIF2B4, AUNIP, EPB42, UGT1A6, HCAR3, RPEL1, UGT8, CDH12, INKA1, KRT5, TM9SF1, OIP5, CHAC2, SIAH1, ADGRG6, RBP4, HPS6, SLC68A1, FAT2, NFYB, MEGF6, SPON2, DAPL1, PPFIA3, PCLAF, MPP4, PRPF39, RIPOR3, FOXN1, BTG4, SYCE2, CTSV, NPRL2, FBXO5, CALML3, GPX8
Column: 41392_2023_1511_MOESM2_ESM.xlsx-E6b_Regulatory_unit_top_genes-Unnamed_1493
Caption: to various clusters using well-established sets of marker genes (Fig. 3c and Supplementary Data **1**)  Supplementary Data 1

Genes (40): TTC33, NBPF9, MTERF3, NEK3, C4orf33, STX19, OSGEPL1, TUBGCP5, HMGCS2, GTF2E1, DNAJC27, ITGA2B, CCDC149, MED20, PDIK1L, SOCS1, NTM, GBP4, GEMIN8, FDX2, KLHL15, ZNF28, NAB2, MIX23, NAA15, MT1E, BCDIN3D, ATL2, CYP2A13, CAD, PAPSS2, ZNF124, MED17, CCNL2, RCL1, MEN1, UPK1B, MTRF1L, DDX31, C1orf198
Column: 41392_2023_1511_MOESM2_ESM.xlsx-E6b_Regulatory_unit_top_genes-Unnamed_1494
Caption: to various clusters using well-established sets of marker genes (Fig. 3c and Supplementary Data **1**)  Supplementary Data 1

Genes (35): SPATA22, SMPD1, WASHC2A, LEMD1, HSD17B1, PHACTR3, TRAPPC6B, CLCN6, CRTC1, FGD3, BMERB1, NEMP2, SALL2, CYBRD1, SLAMF6, PRRG1, CCDC144A, SPAST, PDE6A, ZBTB35, SHC4, CRIM1, PCDHB16, CLIC5, TCF3, F5, HOXB9, TTC7A, AJAP1, YY2, ELMO2, ARHGAP23, WWC1, MAPK8IP3, PDE1A
Column: 41392_2023_1511_MOESM2_ESM.xlsx-E6b_Regulatory_unit_top_genes-Unnamed_1495
Caption: to various clusters using well-established sets of marker genes (Fig. 3c and Supplementary Data **1**)  Supplementary Data 1

Genes (36): ANXA1, NREP, CKMT2, PRR19, DYSF, FBXO10, ANKRD53, ZNF222, ANKH, PDGFD, KRT80, CAPS2, NBAS, ETFBKMT, CDIPT, IL22RA1, PPP1R3E, ZNF521, SLC16A11, ANKRD2, PKD2L2, GNAS, HOXA1, CACNA2D4, H2AJ, PHOX2A, BORCS6, OBSL1, DAB1, NELL2, LDHAL6B, PTPRM, KISS1, NR0B1, OVGP1, KLHL7
Column: 41392_2023_1511_MOESM2_ESM.xlsx-E6b_Regulatory_unit_top_genes-Unnamed_1496
Caption: to various clusters using well-established sets of marker genes (Fig. 3c and Supplementary Data **1**)  Supplementary Data 1

Paper: PMC10256976 (part 28 of 42)
